Paper: PMC9837006
Source: Rummagene, which extracts columns of genes from supplementary tables. Genes are given as human symbols even where the study used another organism, and not in the table's order.

Column: 18_2023_4688_MOESM1_ESM.docx-0-Target_gene
Caption: Supplementary file1 (DOCX 20 KB)
Genes (15): DLL1, KLF5, CCN2, CD44, IL1B, GLS, TAGLN, CD24, SPP1, CCN1, ITGB2, YAP1, GAPDH, GAS6, SRC
